Gene lists read by software from the paper's tables and supplementary files (Rummagene). Names were converted to human gene symbols, whatever the organism studied; row order is not kept.

Genes (17): B9D2, BRAT1, C1orf74, C2orf69, CD300LF, CLRN1, DPF3, GMNC, KNTC1, OR4A16, RAB37, RSRC2, SGSH, SLC26A11, SNRNP27, TANK, TSPO
Column: 12864_2020_Article_6898.nxml--Gene
Caption: Although none of the genes reached the genome-wide significance level (P < 2.6**3**)  The top 20 genes from gene-based analysis by using VEGAS2 toolSPATS2L*BRAT1KNTC1C2orf69SGSHC1orf74CD300LFSNRNP27DPF3RAB37TSPOCLRN1B9D2TANKOR4A16GMNCC2orf47LOC102724678RSRC2SLC26A11

Genes (7): G6PC2, GIPR, IMMT, NUDT12, PCSK1, RBFOX1, UNC5C
Column: 12864_2020_6898_MOESM4_ESM.docx-0-Genes
Caption: with previously reported FPG-associated SNPs found in relevant GWASs, we found that 8 SNPs rs768**4**  Additional file 4. Comparison between our imputed SNPs (P-value < 0.05) and other previously reported SNPs in GWAS

Paper: PMC7368793
